Gene lists read by software from the paper's tables and supplementary files (Rummagene). Names were converted to human gene symbols, whatever the organism studied; row order is not kept.

Genes (7): OCA2 ACKR1 TNFRSF1A CYP3A4 TYR IL2 CKM
Column: 1415-4757-gmb-38-3-324.nxml--Marker
Caption: Information (NCBI), reference number and chromosome location of the 10 markers are presented in **Table 1**  Ancestry Informative Markers used in this studyACKR1WI14319CKMOCA2TYRWI11909CYP3A4TNFRSF1AIL2PV92

Paper: PMC4612595
